Paper: PMC12561378
Gene lists read by software from the paper's tables and supplementary files (Rummagene). Names were converted to human gene symbols, whatever the organism studied; row order is not kept.

Column: animals-15-03040.nxml-Table_3-Gene
Genes (9): NDUFAB1, ITGB3, GAPDH, BUB1B, CDK1, ITGB2, IL10, BUB1, PTPRC
